Paper: PMC5570047
Source: Rummagene, which extracts columns of genes from supplementary tables. Genes are given as human symbols even where the study used another organism, and not in the table's order.

Column: evx125.nxml--Gene
Caption: complement of meiotic genes in the two colpodeans generally matched those from sexual ciliates (**table 1**)  Meiosis genes inventoried in two colpodean ciliates: Bursaria truncatella and Colpoda magnaBursaria truncatellaDOUBLE STRAND BREAK FORMATIONREC114/REC7SPO11/REC12CROSSOVER REGULATIONDMC1HOP1HOP2MER3MND1MSH4MSH5RED1/ASY3/REC10ZIP1DOUBLE STRAND BREAK REPAIR AND MEIOTIC DIVISIONSREC8BOUQUET FORMATIONMPS3/SUN-1/SAD1DNA DAMAGE SENSING/RESPONSEMEC1/ATRTEL1/ATMMRE11RAD17RAD23RAD24RAD50XRS2/NBS1DOUBLE STRAND BREAK REPAIR (non-homology end join)KU70KU80LIG4/DNL1XRCC4/LIF1RECOMBINATIONAL REPAIRBRCA1BRCA2DNA2MMS4/EME1EXO1FEN1MLH1MLH3MPH1/FANCMMSH2MSH3MSH6MUS81PMS1RAD51RAD52RAD54RTEL1SAE2/COM1/CTIPSGS1SLX1SLX4/HIM-18/MUS312SMC5SMC6YEN1/GEN1MEIOTIC ENTRYCDC2
Genes (31): ATRX, BRCA1, BRCA2, DMC1, DNA2, EXO1, FEN1, HFM1, MLH1, MLH3, MND1, MRE11, MSH2, MSH3, MSH4, MSH5, MSH6, MUS81, PMS1, PSMC3IP, RAD17, RAD50, RAD51, RAD52, REC8, RTEL1, SLC39A1, SMC5, SMC6, XRCC5, XRCC6
